Gene lists read by software from the paper's tables and supplementary files (Rummagene). Names were converted to human gene symbols, whatever the organism studied; row order is not kept.

Genes (6): AR, CTSC, DKK1, INSR, PODXL2, STS
Column: v1.xml-Table_1-C

Paper: PMC13540857
